Source: Rummagene, which extracts columns of genes from supplementary tables. Genes are given as human symbols even where the study used another organism, and not in the table's order.

Genes (755): LHX9, ZNF691, TIAM1, IGF2BP2, EPHA3, DACH2, RSRC1, GPR25, PSMD14, FAM3C, KCNH8, ERCC4, FMN1, ZNF438, TSPYL5, MATCAP2, SMYD3, MTMR2, CYP27A1, CALD1, TPK1, CDCA2, KCNT2, RPA3, MTERF1, CYP7B1, ARPP21, AKT3, TNFAIP6, NPAS3, STARD7, PDE4D, CHIC2, ZNF615, TNS3, RCL1, PDE6A, CHPF2, CHRNA6, PDGFRA, ATG10, ARX, WWOX, EPS8, FAF1, FRG1, CCNH, PNPLA7, ST6GAL2, MBNL1, FBXO4, CDH8, PPP1R21, FAM156A, SOX6, TCF4, CYRIA, GBX2, KANK1, ACTR3, DPP6, OR11H12, PTN, SKOR2, ENTPD4, SPATA4, SPIDR, CNTNAP2, ADAM22, CHD7, KCNV1, LRBA, POTEH, QKI, MGAT4A, POU5F2, ALCAM, ELAVL2, SATB2, DDAH1, SSB, PLOD2, IGSF11, VAPB, SRGAP1, CANX, SLC38A11, FBXO36, NBEA, RNF150, KAT2B, KIF4B, RBPJ, FAM133B, FABP5, NR2F2, ZNF703, CRIPTO3, TTC28, SERF1A, NCAM2, SNX10, TSN, PPP1R42, NAMPT, SC5D, PEBP4, ADGRB3, TPTE, KCNAB1, PELI1, DPP10, CYTIP, TMEFF2, ACTBL2, CAV1, TNRC6B, SNX16, PPP1R1C, ATP10B, SKAP2, C1orf162, P2RY1, STK32A, CASR, RSAD1, NRARP, RGMB, GYPC, PSD3, SEMA3C, C22orf23, ARSJ, SOX11, CRLF2, MAP2K5, ABI1, GRIA3, DCBLD2, AATF, LRRC8B, SPIN4, FAM133A, SRSF5, KLHL13, JMJD1C, SLC3A1, EEA1, DCAF4L2, CREB5, LCA5, LNX2, GYG1, STX8, PMP2, VPS13D, GIT2, S100B, DNAH14, LRRK1, NARS2, TP53TG3, CIMIP1, GPR39, TP53TG3B, LDLRAD3, PSME3IP1, IRX2, ARHGEF26, FCHSD2, PDLIM3, SALL1, CSNK1G3, ATRNL1, CRYAB, SATB1, ZBTB20, CYRIB, ASB3, LAMB1, VPS13B, DAD1, COPS8, ITGA4, SPOCK3, B3GALT2, SPRY3, POU2F1, LIMD1, ZNF804A, WWTR1, DGKZ, LGR4, RNGTT, KCNJ2, COL4A3, EBF2, KIF13B, MAOA, MACROD2, RNF19A, ADGRL3, SPACA9, SORL1, NUDT10, KCND2, DENND1A, GAB2, THADA, SNTB1, LRIG3, TPST1, KAT6B, CDH2, VWA3B, DNM3, CAMKMT, PCDH17, BPIFB4, OSBPL3, GALNT5, LRGUK, TTC39C, SEMA3D, ELOVL5, GRB2, EHD4, NFIA, SASH1, CDK5R1, NUDT12, SMARCAD1, STOX1, BICD1, PDCL3, RAD21, ANKRD30BL, ASB18, ITSN1, HADH, HAO1, MARCHF6, HMHB1, RAPGEF4, CDK8, CBLB, FAM24A, EHF, NR4A2, PGK1, SOX8, EFR3A, ANKRD44, RIMBP3, ASB4, GPR150, FIGN, SPEN, HDGFL1, FAM13A, RAPGEF2, FADD, NFKBIZ, BBX, CEP83, CABLES1, PCDH7, SLC39A10, RBMS1, GIMD1, AOPEP, TMEM196, ZNF608, PHLDA1, DNAH7, ZNF763, GPM6A, LSAMP, ADGRV1, AVL9, XIRP2, DHFR2, KIDINS220, VANGL1, SLC5A4, DCAF5, ARHGEF12, SMAP1, STX6, SLC1A1, BMPR1B, PPP1R17, SLC35F1, SOX2, GOLGA8B, MSTO1, TAOK3, NAV3, KIAA2013, ABHD2, CAMK2D, SLITRK3, RSPH10B2, TSC22D1, PJA2, FAR2, GLI3, NOTCH2, PTCH1, ROBO1, POTEA, PTPRZ1, TRAF6, FBXO32, SLC26A7, SLC1A3, ETV1, SPINK1, XRCC2, PDE4B, HIF1A, SLITRK1, CT83, AGR3, SMN1, FOXD4L5, OSCAR, SAMD9, DEGS1, FUT8, TACC1, CDK6, TXLNB, OR4F29, ANXA1, ICA1, RCN2, POTEB, CPXCR1, ZNF385D, MARCO, FHL2, KDM4C, ZYX, SRBD1, M1AP, LAPTM4B, SESN1, EDA, SPDYA, KHDRBS2, ZNF595, TCF12, S100G, GPR158, CLDN11, EMB, NXPE1, PLEKHG1, EFHC2, ZNF766, EPHA6, MAPKAP1, EPN2, CWH43, FEM1C, EPHA4, MYT1L, RARB, ZFP36L1, NTM, RANBP17, ZNF716, ZNF532, TAOK1, TMEM237, SUPT7L, FAT4, ST8SIA4, GABRR2, IFIT2, RC3H1, SPRY1, UBE2J1, ZNF92, SCRG1, C14orf180, PPP1R9A, ADAM29, CRIPT, TMEM38B, PHTF2, SLC8A1, RPS6KA5, MFSD6, MTRF1L, ANK2, HBB, AKAP19, FOXR1, RNF38, MTHFD1L, ENPP4, SRI, DOCK3, GNAI1, ESRRG, XYLT1, LRP5, PRRC1, SOX30, PPFIBP1, PDE7B, ARHGAP15, HCN1, TMEM106B, SHROOM3, MAGI1, CNTN5, PPP1R36, POT1, RPS10, IFT22, MDM2, DLX2, GFRA4, TMPRSS15, PLPP1, TARP, CEP41, DOCK4, OR11H4, NXPH1, RTL9, ST7, KNOP1, SMG1, CBX5, LRPAP1, UNC80, ZNF652, ACVR2A, TMPRSS11E, ZFHX3, ITPR2, PLXNA2, AASS, PHIP, DENND5A, PCLO, RNF112, VAV3, EPAS1, ALG10B, NR3C2, GRAP, SLC66A3, SLC5A12, PREP, LRP1B, JAZF1, CSMD3, ARRDC3, PTPN21, CPM, PLA2G4A, PDE5A, GAREM1, KCNQ5, LPAR1, HNMT, KRT222, PBX3, SPATA31A3, LRFN3, LEKR1, RPGRIP1L, CD28, STARD13, ATRX, TUT7, PCDH15, ZNG1F, DNAJB4, SNTG1, RGS12, PAG1, EXT1, CARD18, INPP4B, NOSTRIN, MOK, COL22A1, ARL5A, TOX, OXR1, FAM204A, KIF21A, MAGI2, FST, CYP2A6, SEMA3E, PPFIA2, BRINP2, FSBP, BCHE, KCNG3, CYTH3, LRRN3, ADAM9, EDNRB, CDC14C, EEF1A1, RGS1, TBL1XR1, SNAP29, TAS2R7, DCC, TRIB1, CNTNAP5, DSP, CCND2, ITGB8, ACKR3, GABRB2, THSD7A, CNMD, RABGAP1L, MTRR, VAMP4, CP, RASSF10, TM4SF20, GJC1, RFFL, FTO, TLE4, TRPC6, LYPLAL1, MTUS1, WRN, GNB4, TXNL4B, CMTM8, HRK, GOLIM4, QPCT, PTH2R, HNRNPLL, TNFSF9, ANKRD50, PSPH, MDFIC, PAX8, SACS, ANKRD28, CATSPERT, PIK3R1, C1QL3, CNTNAP3B, KIF14, PHF6, LPP, KLHL4, RBMS3, RNF217, SMN2, BAALC, RNF24, KRR1, SEMA3A, SYT16, LNX1, STMP1, RAD18, GAPVD1, EFNA5, CLINT1, CDH18, CACNA2D1, ANKRD55, FOXD4L3, HIBADH, TM4SF1, ADGRA2, GAP43, MTSS1, DCAF6, INPP5D, DGCR6, FOXC1, CSRNP3, HIP1R, ZNG1B, SERINC5, FAM20B, AMFR, COL1A2, KCNE4, KCNJ3, METTL8, SPAG4, ZXDA, TBC1D12, PLK2, ARHGEF3, PDE10A, DRD4, GYPA, ZNF621, UNC5C, CNOT4, UBP1, CHSY1, OR1A2, CTNND2, TRPS1, MYO10, SKOR1, CLIC4, PTPN13, PREX1, PLS3, SLC27A3, BCAT1, SEMA6D, KATNAL1, CWC22, TRIM64B, MAB21L2, TMEM17, C1orf87, SGK3, SGO1, UBR3, QTMAN, GDPD1, ABCA8, MICU3, TAF1B, MAP2, ARL2BP, GBE1, OLIG1, RND3, PHF20, STXBP4, CDK14, TRIM48, ADRA1D, IL1RAP, MAT2B, TRIM2, PLCB4, NIPSNAP3B, GOT2, RLN2, PDGFC, GNAT3, DOCK10, HDAC9, TBC1D5, MYNN, VCAN, GRAMD2B, AHCYL2, PRDM7, C14orf39, TYW5, HAPLN1, ARHGAP18, TRPA1, SIRT4, BCL11B, RFX3, CAPN13, CHCT1, CHL1, TLE1, DSCAML1, RGPD4, ITGB5, PLCB1, BRINP3, SLC26A5, COL9A3, PTPN12, FGF1, ERF, KIF26B, SELENOT, TBC1D3H, AGMO, KIF1B, UNC5D, LPAR4, STEAP1, TMTC3, HSD17B13, ADAM7, ROCK2, IER5, RFPL4B, EHBP1, ALG10, CCDC34, USP47, DEFB112, NBPF10, NR5A2, SORCS1, UBC, STAM2, NOTCH2NLA, PODXL, CCZ1B, RHOJ, GUCY2F, CNTN1, IGF2BP3, HAS2, USP13, RIMS1, GAS7, PPARGC1A, NYAP2, HEY2, LACC1, TRIM73, EVA1A, PGAP1, NPEPPS, IFNAR1, RASL11B, CDC42SE2, KLHL32, USP25, RANBP9, CHRM2, TSPAN12, CNTN4, MYO3B, GPD2, DLGAP1, NLGN1, ZP4, SLC52A3, ZBTB40, RGPD1, H2BC15, DUSP6, KCNH5, MRGPRX4, USP46, KCNJ13
Column: Table_3.xlsx-GBM_annotation-SYMBOL

Genes (894): NXN, SLC19A1, ARHGAP24, LMTK1, H2BC13, GALNT9, PLEKHF1, MAG, ZNHIT3, FCGR2A, CABP1, ELL2, WNT9B, LGALS4, BAHCC1, CHST7, WDR45B, ATP2B3, RPL27, EDN2, PCBP3, ZNF507, UPK3A, CACHD1, MCOLN3, ACSF3, SHLD2, CHD4, GGT5, RPL21, CCL16, SHOX, DCP1B, CAPN8, CHEK1, NSG2, MEI1, ACTRT2, ZNF569, CACNG1, CRKL, FHIT, SSH2, PTK6, RUNX3, HNF1A, PRCD, HMOX1, MFSD6L, CAMSAP1, PSMA4, STXBP6, PRKAG2, RCOR1, ATN1, CLDN14, MXRA7, ITGA9, AJUBA, FCN1, NDUFS3, HEYL, ASGR1, OPTC, ADGRL2, AJAP1, ABTB3, MAGI3, ZNF395, RASA4, ITPKB, JOSD1, RIPOR2, SEC14L1, STX16, DCLK1, GRAMD1A, CACNG2, UBE2Q1, IGFL1, CAMK2A, RTBDN, HES4, LCK, AAGAB, PDE9A, ARID1A, FBXW8, SYNGAP1, MECOM, ABLIM3, FOXL1, HHIPL1, TRIP4, DHX40, TNP1, VEGFA, CDKN1A, SESN2, CA4, PIM3, PRIMA1, SND1, KISS1, DEDD, RXRA, SCMH1, ZMPSTE24, IHO1, CFAP53, SRRM3, PITPNM3, ZBTB32, CASZ1, LTBP4, CTNNA1, KANSL1, ANKRD34B, HCFC1, WSCD1, COXFA4L2, PGLS, HOXD11, SUSD4, ZNF469, SMARCD2, UBTD2, GSG1, TOB2, DCP1A, YJU2, PDIA4, ITGB3BP, ERCC6L, B4GAT1, KCNU1, CLTC, ERICH1, GTF3C3, ZBTB8B, PTPRU, HCK, SRSF2, CYP2F1, CD300LF, NPTX2, PIH1D2, CACNA1I, NOCT, KBTBD12, DDX55, PAPSS2, ARHGEF18, OTULINL, COQ8B, THBS1, KLHDC9, RPL10A, FAT3, MICOS10-NBL1, KMT5B, CHST8, MTMR3, SP3, FCMR, PRX, DOC2B, REXO4, SEMA3F, NEU2, UBAC1, ERO1B, RAP1GAP, MEIS3, FFAR3, GRHL2, OLIG2, COG2, ZNF629, TFDP1, STC2, PTGIS, CRIP3, IFNAR2, RPS19BP1, TCTN2, BANP, TINAGL1, ZNF839, PLA2G7, URI1, ONECUT3, PLAUR, IRAK2, ZNF383, AP3B1, TMEM121, HEXIM2, SPSB1, TMOD1, RAI2, XXYLT1, ACTL6B, RBL1, CCNT1, CCAR2, SYT7, DKK2, UBE2L3, HJV, LGALS7B, TRIP12, CDH22, LRP1, APOBEC3A_B, APLP1, PITPNA, GBA1, GSE1, GTF3C5, SLC16A5, ATF7IP, SLC38A10, OFD1, EPB41, ZNF527, ACTN4, NAGPA, PRKCH, CAMKK1, TMEM259, PAFAH2, ASGR2, CIC, HUNK, ERGIC1, TTC9B, FAM78A, IL9R, ZNF837, MYH10, STK10, ESPL1, DDX51, ANO2, ZNF335, OTP, POGZ, DHRS4L2, DPF1, ENTREP1, NKPD1, LOC728392, SH3PXD2A, ATAD2, KANSL3, FZD9, ROR2, SIM2, BRWD1, RBM19, CSTF2T, NME1, GPR137, RAB11A, TMEM9, DLC1, TXNRD1, GNB2, GSC, WDR87, GUCD1, NOTCH4, TSPAN4, NDC1, ADAMTS12, LINGO1, MXRA8, TTC3, ANO1, ZNF71, CHD9, NT5C, LGR6, DST, PNCK, CABIN1, GAS1, ACTR3B, CTAG1B, HIPK4, MUC6, RHCG, IFNL1, SPATC1, MRPS31, HEXIM1, SLC16A2, TCF3, CTNNB1, TARDBP, NPY4R, FGF21, B3GNT8, SOD1, PHC2, SYNPO, GMDS, CHMP6, TSPYL2, CDC42BPA, CYP2S1, LGALS8, ATP5MG, KDM4B, ZNF875, TMEM101, NKAIN2, PAFAH1B3, ZNF212, MMEL1, LRFN1, TDRD12, RIMBP2, TSLIG3C, LAPTM5, SCNN1G, ZFTRAF1, MAP3K12, SELENON, ASMTL, JARID2, TNNI1, COL23A1, CLIC6, AMN1, PRODH2, CRYBB1, FOXJ3, SERPINE3, HIGD2A, UBE2QL1, AGPAT5, GRAMD4, PEAR1, ZBTB7C, CACNA1B, NAP1L1, PSMB2, MASP2, NPHS1, ZDHHC22, DLK1, MAP4K1, TMEM242, MZF1, KCNAB2, IPO4, MYL10, PINLYP, ASB2, ZER1, DICER1, BCL2, FUS, RBFOX2, PAF1, IL12RB1, LHFPL7, ARHGAP5, KCNT1, KMT2C, CAMTA1, C1QTNF3, ZNF827, GLUL, CYP2B6, BRPF1, COG7, CPEB4, CAMK1, ACP7, SCN1B, KLHL22, SLC22A7, ITGB3, RPS7, VSTM2B, DDI2, CREB1, TMEM130, ATP1B1, RASD2, CCDC88A, UBE2I, NTN1, SH3KBP1, KMT2A, APOBEC3H, KIF23, FAM222A, LRP6, SPPL2B, GGA3, ACAP3, CLEC16A, LVRN, BBC3, NECTIN2, BARHL1, RPTOR, AHNAK2, TMEM91, SEMA6B, NFATC4, DYNLRB2, OPN4, DLL4, SRCIN1, LSM14B, MTF2, SBK2, USP30, ARSA, ITGA11, SZT2, TEX101, CIMAP1C, SPTBN4, SSC5D, THRB, SORBS2, TNFRSF13B, TIMM22, IRX4, EZH2, RPL19, SETD1A, NOC4L, KRTAP10-1, BAZ2B, PHYKPL, AGPAT2, RBFOX3, WDR5, CCN6, PKD1L2, THEM4, LONRF3, WNT16, LRRC7, ADAMTS14, TXN2, PEMT, FTL, COL26A1, KRT80, CYTH1, CENPX, CTDP1, MSX2, GPRIN1, ALOXE3, ALDOA, ODC1, ZNF571, PLXNA4, MYO1F, NKD2, PRKAR1B, PES1, TRPM5, KHDC4, FRAT1, L1CAM, SDR9C7, SLC7A10, CASQ1, VPS52, CLVS2, DMAP1, CDH4, COL5A1, NUGGC, SMG8, MAP4, MRPS23, DUSP1, NUF2, IFNGR2, COL18A1, TOB1, RFTN1, KCNMA1, RFT1, EFCAB11, ETS2, SLC50A1, CENPP, PTPRH, TMEM255A, SLC25A48, EMP3, NOSIP, PRR7, TMEM92, ZNF536, EIF2D, ATP4A, PLEKHH3, RNASE12, NES, SCUBE1, INTS12, MAST2, WIF1, RNF220, PCSK1N, CARD10, KIF26A, PDXK, MCM5, SLC41A2, WNT3, PRKCZ, BPIFC, SLC25A6, STAT6, FSCN2, PLEKHG2, PEPD, GPR142, DDTL, STX1A, PIM1, LHFPL2, MLN, AP3S1, SUN2, FBXO7, PKM, SLC6A19, TEFM, INSYN1, HMGXB4, ELAVL3, DLG4, NCCRP1, GATAD2B, LIF, TMIGD1, IRF3, NIT1, NCKAP5, NFKBIA, TPSD1, NDUFAF3, KCTD2, CST11, MVK, ABCG1, GTF2H4, BRF2, DCAF10, RAC2, CCND3, PRKCA, CHIC1, FABP6, GPR84, TFAP2E, FUCA1, HSP90AB1, TMEM45B, SYNRG, DHX33, AHDC1, MYL2, NEGR1, CASC3, EFCAB14, CCNI, TSC1, HSF2BP, PPP6R2, LRRC59, ZNF408, NSD3, PTPN1, IFNL2, IGSF21, SLC71A1, GABPB2, SEC22A, WNT3A, STPG4, FOXB1, SOX5, CSNK1D, SMUG1, SYCN, PLXDC1, HCST, UBALD2, RTP5, SLC2A5, CEBPA, KRT86, AIPL1, IRGC, NOP53, TNFRSF8, FBXL20, HAUS7, GLTP, GRAMD2A, CPN2, POTEM, PXK, FBL, ALKBH3, AKT2, CCDC85C, UBE2E1, CD68, SUPT5H, NUP85, KCNIP1, CIAO3, DMKN, PVALB, TMEM145, USPL1, CADM1, CD300LB, SULT4A1, ARF1, ZDHHC14, LAMP1, HMGA2, KCNN4, HS6ST3, UMODL1, UFD1, SH3BGR, FKBP5, EIF4A2, HMGN2, BCAT2, FOXD2, DIP2C, MYBPHL, ADPGK, LIMCH1, CACTIN, STMND1, PLA2G6, KIF6, SULT2B1, NFYC, MN1, SIK1, IZUMO1R, ZNF593, OPN1SW, PDK2, CXCL2, YY1AP1, WDR74, HSH2D, HLA-G, KCP, CYP26A1, SYTL5, MPLKIP, MAN2C1, MPP2, MYLIP, CHRNA4, TBXA2R, JADE2, SCGB1A1, FEM1B, UQCRFS1, IFI6, LSM14A, RPLP1, MYO18B, QSOX2, NXF3, UTS2R, PSD2, KCNQ4, ZFP36L2, PLPBP, POP7, ARAP3, ATF4, KLHL3, ZYG11B, PCP4, MLST8, TBCA, CD99, RYR1, SMAD3, C1QL1, LRCH4, AGPAT4, FGF18, CYP4F2, SCNN1B, PRDX1, BSND, MUC16, DNPEP, TMEM222, LRRC37A, FAM53C, SCAMP1, KCNC3, ZNF226, WNK1, SMS, DNAJB8, GUCA2A, DSTYK, SLC22A23, EGR3, HPCAL1, DNLZ, PRKCI, COL24A1, ADAMTSL2, ECH1, IPO13, CRYAA, NFKBIL1, LRFN2, WDR36, MYOM2, ARHGEF16, THSD4, ADGRF3, MBTPS2, GPC1, FLOT2, MED29, AGPAT3, FAM241B, NID1, GRM4, TSPAN1, ADGRG1, EBI3, ERG, CDK16, ARHGEF10, RBBP5, AHRR, ZNF227, UBE3B, PPARG, LAMC3, PARVB, ZBED1, LGALS14, TBC1D22A, ARHGAP29, AVPR2, GNGT2, RHPN2, SLC35F3, TRARG1, PSMC2, COPS7B, COL5A3, LSR, LRRC75A, NDUFS7, WNT7B, WASF2, FBXO17, GHDC, ZNF557, UTP18, HAS3, UBASH3A, TMEM132B, HSPE1-MOB4, SPOCD1, FXYD1, SLC7A9, CADM4, PARVG, FNDC10, SERINC2, MMP17, HES1, AGK, FGD2, EMC1, DPY19L4, SLC60A2, CDH24, ARHGAP33, SYTL1, MEGF6, DHRS3, CDCP2, NFE2L1, ZNF575, TBX15, PPP6R1, ADGRL4, C1QB, FZD2, CEP112, GALNTL5, SSTR5, PNOC, DDR2, TMEM132E, JUN, MLLT6, NFKBIE, OR6S1, KLHL26, KCTD15, FLCN, KDM5C, GJB3, SHISAL1, ZNF234, PTAFR, AGBL5, ALDH3A2, ADARB1, INO80C, PDCD5, VPS37B, ANKRD10, CEP85L, TAMM41, ITGA8, ANG, LRCOL1, LUC7L, UBE2B, ABHD17C, ARHGEF1, ASMT, SSBP2, KDM6B, ALKBH6, ZNF789, PJA1, ADRB3, TIMM9, LGI4, LBR, CLIC1, ECI2, EIF1AD, UACA, B4GALNT3, ATP12A, ZC3H6, GPR3, NOS1, KMT2D, CHD5, TRABD2B, ZNF213, SMAP2, APOL5, SLC2A6, METTL23, DPH1, SHANK1, DNAH17, EXOC3L4, MB, CHD3, INHBB, FAM3D, NCOR2, RABAC1, GOLM1, HNRNPL, FLNB, DEDD2, IL17B, CLK3
Column: Table_3.xlsx-Overlap-1075_elements_included_exclusively_in_short_E1A

Genes (709): GPR150, DCAF4L2, POU5F2, FAT4, AHCYL2, MTERF1, GYG1, MAT2B, NOTCH2NLA, FAM20B, AGMO, EHD4, SOX8, FAM133A, POU2F1, GPR25, GJC1, GALNT5, OXR1, NXPE1, DNM3, DNAJB4, TBC1D12, TRPA1, KCNE4, RNF19A, CRIPT, EHBP1, STK32A, TMPRSS15, SEMA3A, MTRF1L, NOTCH2, NAMPT, SLC26A7, SMARCAD1, ABHD2, XIRP2, RSAD1, PDLIM3, RCL1, LRRC8B, STAM2, NOSTRIN, SMG1, TLE1, PLCB4, CALD1, DAD1, IL1RAP, ROCK2, SASH1, USP47, PHTF2, ZP4, PDE4B, VAPB, NPAS3, KDM4C, CEP83, KHDRBS2, CT83, GFRA4, MTHFD1L, CYRIB, THSD7A, SNTG1, ZNG1F, CBLB, DUSP6, ARX, ZNF652, DLX2, TRIM2, CCZ1B, CATSPERT, CNOT4, ZNF766, TRAF6, BBX, FEM1C, LHX9, COPS8, CARD18, GIMD1, FSBP, LIMD1, SLC26A5, EEA1, IFNAR1, USP13, ITSN1, VPS13B, CACNA2D1, MGAT4A, CYRIA, GAS7, NCAM2, INPP4B, TBL1XR1, ACTBL2, PELI1, PLK2, RSRC1, CHL1, CNTNAP5, RAD18, CDK8, ZNF385D, HAPLN1, LRP5, NPEPPS, ATRX, PCDH17, PPP1R17, SPINK1, VPS13D, CAPN13, CDC42SE2, PLS3, PTPN12, LACC1, TCF12, SLITRK3, ZFP36L1, GPM6A, TSPYL5, ROBO1, COL9A3, FAM3C, GIT2, MAP2K5, AKT3, EHF, TSPAN12, TMEM196, TBC1D5, ABCA8, CPXCR1, DNAH7, ARHGAP15, CHSY1, ADRA1D, TPK1, PDE4D, KLHL4, SLC35F1, CANX, CBX5, LCA5, SRSF5, ADGRV1, STX8, ADAM9, TMEM106B, SPEN, CDK5R1, FMN1, FABP5, MACROD2, CHPF2, STARD13, TM4SF20, PTPN21, TBC1D3H, FAM24A, SLC1A1, C14orf180, CCDC34, GAP43, ZXDA, ABI1, VCAN, RANBP9, LRRK1, NLGN1, CYP27A1, PDE7B, MAB21L2, CYTH3, ATP10B, AVL9, DCBLD2, ITGB5, PRDM7, SLC1A3, CEP41, UNC80, PIK3R1, PGAP1, JAZF1, ERF, DPP6, USP46, PPP1R1C, STARD7, PCDH15, KATNAL1, RGPD1, EPS8, COL4A3, ARHGAP18, KLHL13, TMTC3, TNRC6B, ARHGEF26, EFR3A, PSD3, PTN, SEMA3D, MFSD6, KCNJ3, EFHC2, MICU3, SATB2, KIDINS220, ATG10, ZNG1B, SOX11, RCN2, SOX2, CPM, RABGAP1L, ETV1, PSPH, QPCT, TMEM17, NTM, RBMS3, ST8SIA4, LRP1B, ACKR3, EXT1, GOLGA8B, EPHA3, SAMD9, SACS, TLE4, GBE1, KIF4B, MTUS1, DEGS1, GNB4, NFKBIZ, SPAG4, ITGA4, DOCK4, SORL1, MTRR, TAOK1, CMTM8, RFFL, PPP1R21, PMP2, ALCAM, SMN2, FUT8, CRLF2, ESRRG, SKOR2, SC5D, RTL9, ARL5A, FOXR1, CP, SNAP29, SLC3A1, GABRR2, FAR2, TAF1B, GOLIM4, HMHB1, CDH18, UNC5D, SMYD3, RBMS1, ZNF532, HNMT, MTMR2, LNX1, NBEA, JMJD1C, MRGPRX4, PPFIA2, S100B, PDE6A, MBNL1, DHFR2, LRPAP1, PPARGC1A, FOXD4L3, GUCY2F, RAD21, WRN, ARHGEF3, MAP2, CNTNAP3B, EFNA5, KCNG3, PEBP4, CRIPTO3, TPTE, RLN2, GYPC, GRB2, UNC5C, IFIT2, OLIG1, MAOA, TNS3, CABLES1, C1QL3, FST, VANGL1, ICA1, LSAMP, SGK3, RND3, QKI, MYNN, TUT7, RAPGEF4, PDGFC, PLOD2, SOX30, RASL11B, RNF38, HSD17B13, FHL2, UBR3, COL22A1, DGKZ, RSPH10B2, PLXNA2, CHRM2, LEKR1, PPP1R42, PBX3, DSP, RIMBP3, NUDT12, SERF1A, ASB18, PTPRZ1, CDH8, C22orf23, TXNL4B, CDC14C, CNMD, CHRNA6, CSNK1G3, LAPTM4B, HBB, FBXO36, FAM13A, SLITRK1, SRBD1, IFT22, C14orf39, BRINP3, FTO, GPD2, NARS2, H2BC15, OR4F29, RGS1, CYP7B1, SEMA6D, IGSF11, NBPF10, CD28, CSMD3, ZNF595, CCND2, KAT6B, NR4A2, CSRNP3, THADA, ACTR3, ADGRB3, SHROOM3, BICD1, GBX2, RPS10, SPATA4, IRX2, LNX2, XRCC2, ADAM29, CHIC2, STMP1, MSTO1, PRRC1, MAPKAP1, PHLDA1, SPIDR, KANK1, FAM133B, RGS12, RGMB, KIF14, PDE5A, ZNF691, CCNH, CNTN1, ARPP21, EBF2, ENPP4, CYTIP, METTL8, LAMB1, OR11H4, SORCS1, TP53TG3, TAS2R7, RASSF10, ANKRD50, RPGRIP1L, OR1A2, TMPRSS11E, CLINT1, DENND1A, DRD4, MDFIC, CHCT1, SALL1, TIAM1, ARL2BP, PJA2, PLEKHG1, NUDT10, KCNH5, EDNRB, CLDN11, GAREM1, LYPLAL1, KCNH8, SPIN4, LPAR1, ANKRD55, KRT222, STX6, BMPR1B, NAV3, POTEA, PCDH7, DEFB112, SMAP1, ANKRD44, ATRNL1, LGR4, HNRNPLL, RC3H1, KIF13B, ZNF763, SLC39A10, ANKRD30BL, ITGB8, QTMAN, ACVR2A, SNTB1, GRIA3, S100G, ZNF615, PLPP1, CDK14, TACC1, ASB3, TARP, LRIG3, C1orf87, SLC66A3, MAGI2, KLHL32, HIP1R, NR2F2, DACH2, KCNT2, DCC, SELENOT, ELOVL5, SSB, ITPR2, CNTN5, M1AP, OSCAR, AKAP19, DENND5A, HEY2, IGF2BP3, WWOX, CHD7, POTEH, LRGUK, XYLT1, PGK1, SEMA3C, GLI3, CNTNAP2, CNTN4, SYT16, PTPN13, KNOP1, CASR, GOT2, PSME3IP1, FOXD4L5, NFIA, RGPD4, PHF6, SKAP2, KCNAB1, ADAM7, SNX10, DOCK10, FBXO32, TOX, TM4SF1, RFX3, ASB4, CRYAB, GAPVD1, RNF24, PPP1R36, TSC22D1, PLCB1, CIMIP1, ZYX, OSBPL3, DGCR6, TPST1, SPRY1, CDK6, CREB5, TRPC6, IGF2BP2, RNF150, KAT2B, KIF21A, DLGAP1, FAF1, KCND2, LRRN3, HRK, ARRDC3, TTC39C, P2RY1, PAG1, USP25, PPP1R9A, EPN2, KRR1, EPHA4, MYO3B, FAM156A, BAALC, SMN1, RIMS1, SRI, DCAF6, DOCK3, NR3C2, VWA3B, POTEB, ELAVL2, SNX16, SPRY3, CDH2, PAX8, PDE10A, OR11H12, GPR158, GABRB2, MARCO, MATCAP2, ANK2, TRIM48, KIF26B, PPFIBP1, TNFAIP6, TSN, AATF, DSCAML1, TAOK3, ARSJ, DDAH1, C1orf162, PREP, RAPGEF2, GAB2, WWTR1, ERCC4, GDPD1, NIPSNAP3B, PREX1, DPP10, GNAI1, EPHA6, EEF1A1, SLC52A3, AASS, TRIM73, SPATA31A3, ADGRL3, FADD, EVA1A, GNAT3, MTSS1, GYPA, ANXA1, TRIM64B, EPAS1, RHOJ, RANBP17, PDCL3, RNGTT, ZBTB20, HDGFL1, PSMD14, TYW5, STOX1, BPIFB4, EDA, VAMP4, POT1, ZNF621, UBP1, FAM204A, ZNF716, KCNQ5, NR5A2, CAV1, STXBP4, FGF1, LDLRAD3, RNF112, SRGAP1, TXLNB, NXPH1, SCRG1, PTH2R, DNAH14, PLA2G4A, ZNF438, BCAT1, HADH, LPAR4, MYO10, EMB, CWC22, PHIP, KCNV1, SATB1, BRINP2, AMFR, UBE2J1, CAMKMT, AOPEP, SLC8A1, INPP5D, ST6GAL2, SPOCK3, SLC38A11, KIF1B, SERINC5, GRAP, HAO1, B3GALT2, GPR39, AGR3, ENTPD4, ANKRD28, TMEFF2, NYAP2, FIGN, LPP, TMEM237, TMEM38B, SOX6, SGO1, RBPJ, SLC5A12, KCNJ13, STEAP1, ZNF804A, PDGFRA, COL1A2, CAMK2D, HAS2, SPDYA, CLIC4, HCN1, TCF4, SEMA3E, HDAC9, HIF1A, ALG10B, FBXO4, HIBADH, ST7, BCHE, MDM2, RPA3, KIAA2013, SLC27A3, SLC5A4, TRPS1, ADAM22, PHF20
Column: Table_3.xlsx-Overlap-902_elements_included_exclusively_in_MGG8TPC

Genes (45): DCAF5, ADGRA2, SUPT7L, TNFSF9, SIRT4, CDCA2, ZFHX3, LRBA, ZNF92, UBC, PTCH1, TTC28, CTNND2, CYP2A6, RFPL4B, FOXC1, ZNF703, PODXL, MAGI1, MYT1L, BCL11B, TP53TG3B, FCHSD2, PNPLA7, SPACA9, ARHGEF12, CWH43, SESN1, RARB, TRIB1, IER5, VAV3, GRAMD2B, FRG1, LRFN3, NRARP, RPS6KA5, MOK, ZNF608, PCLO, ALG10, KCNJ2, RNF217, SKOR1, ZBTB40
Column: Table_3.xlsx-Overlap-54_common_elements_in_short_E1A_and_MGG8TPC

Genes (43): BCAN, RCOR2, ABAT, ASCL1, COBL, SCARB1, RPRML, ILDR2, COL9A1, PHYHD1, HES6, COL9A2, ARC, NGFR, TRIL, KCNQ2, MDFI, TAMALIN, INSM1, CHST6, PLEKHB1, PTPRD, RLBP1, ACSS1, NKAIN4, ADGRG1, RFX4, BMP8B, FREM1, DMRT2, MAP6D1, TDRKH, DLL3, MCHR1, VGF, MAN1C1, SEMA3B, ARHGEF9, PPP1R14C, CELF2, MDGA2, IGDCC3, NCALD
Column: Table_5.xlsx-Overlap-48_elements_included_exclusively_in_Novel_TSS_H3K27a
Caption: and are also potentially regulated by SALL2 at the chromatin level (Figure 4B and **Supplementary Table 5**)  Overlap of Novel TSS evoked by SALL2 overexpression in MGG8TPC cells, captured by H3K27ac ChIP-seq against differentially expressed genes upon Sall2 loss in Mouse embryonic fibroblasts (GSE123168) and SALL2 peaks in MGG8TPC. The SALL2 and PODXL correlation across tissues were obtained with MiPanda server  Click here for additional data file

Genes (35): TNFAIP6, EPHA3, CP, SCRG1, PMP2, HEY2, SOX2, SATB2, PLOD2, CD200, ACSBG1, GAS7, TTC28, APOD, MTUS1, KCND2, LGR4, RPS10, SEMA3A, COL9A3, GAB2, NCAN, DSP, CSPG4, OLIG1, SOX8, GPM6B, SOX6, FXYD6, SLC35F1, THSD7A, PDE6A, TXLNB, VCAN, OSCAR
Column: Table_5.xlsx-Overlap-12_common_elements_in_Novel_TSS_H3K27a_and_MGG8TPC_peaks

Paper: PMC7937961 (part 3 of 3)
